Paper: PMC10652340
Gene lists read by software from the paper's tables and supplementary files (Rummagene). Names were converted to human gene symbols, whatever the organism studied; row order is not kept.

Column: ACEL-22-e13915-s003.xlsx-Dif_expressed_significant-Unnamed_0
Caption: this cohort (Tsitsipatis et al., 2022). At the overlap of these two datasets (Appendix **S2**)  Appendix S2  Click here for additional data file
Genes (168): ABAT, ABCC9, ABHD5, ACOX1, ADAMTS10, ADD3, ADGRD1, AIDA, AKR1D1, ALDH1A3, ANKIB1, ANKRD44, ANTXR1, ANTXR2, ANXA7, APBB1IP, AQR, ARMCX2, ATP6V1E1, BABAM2, BAZ1A, BBS7, BSDC1, CADM1, CALB2, CBX1, CCNY, CCNYL1, CCZ1, CD59, CDK12, CEP112, CEP170, CHAC2, CLTC, CLU, COBLL1, COL6A1, CPSF3, CRACR2A, CREG1, CSE1L, CTR9, DENND10, DENND3, DEPTOR, DGKA, DHRS7B, DNAJC1, DNM1L, ELAVL1, EXOC6B, EXOSC5, FAS, FBN2, FBXO30, FOSL2, FSD1, GAA, GALNT5, GLA, GLRX, GNL1, GNL2, GPC4, GRAMD2B, GREM2, GRK5, GTF2H1, HAT1, HLCS, HPS5, HSD17B12, HSP90AA1, HSPA2, IFT57, IGF2BP1, IL1RAP, ITFG1, ITGA1, ITM2C, IWS1, KCNJ8, LACTB, LIMCH1, LPXN, LRMDA, MAP4K3, MAP7D3, MARCKSL1, MBOAT2, MLKL, MPV17, MRPL3, MTDH, MTREX, MYO1E, NBR1, NSRP1, NUP88, OMA1, OSBPL8, OSTF1, PCBP2, PCBP3, PEAK1, PHACTR2, PLA2G4A, PLA2G4B, PLPP1, PLS3, PLXDC2, PPID, PPP1R10, PRKD1, PTGIS, PTK7, RAB1A, RAB7A, RABEP1, RBM34, RBPMS, RDH10, RELCH, RFTN1, RIDA, RMC1, ROR1, RTCA, RUFY1, SERPINI1, SLC31A1, SLC9B2, SMARCA5, SMC2, SNX25, SNX4, SPATA18, SPRTN, SRPK1, STAM, STEAP1B, STK38, SYNGR2, TGFBR2, TIGAR, TIPE3, TLR4, TM2D2, TMOD2, TOR1AIP1, TPP1, TRAPPC8, TRHDE, TTC1, TTC28, TYMP, UFL1, UQCRFS1, VAMP3, VAMP7, WASHC5, WDR44, WNT5A, WRNIP1, XPO4, YME1L1, ZCCHC9

Column: ACEL-22-e13915-s002.xlsx-enriched_RBPs-linear_model-Set
Caption: enriched by the LncSEA method (p < 0.05) with age (Figure 4b and Appendix **S7**)  Appendix S7  Click here for additional data file
Genes (97): AGGF1, AKAP1, AQR, BCCIP, BCLAF1, BUD13, CDC40, CSTF2, CSTF2T, DDX3X, DDX52, DDX55, DDX59, DDX6, DGCR8, DHX30, DKC1, DROSHA, EFTUD2, EIF3D, EIF3H, FAM120A, FASTKD2, FASTKD4, FTO, FUS, FXR2, G3BP1, GRSF1, GRWD1, GTF2F1, HLTF, HNRNPA1, HNRNPC, HNRNPK, HNRNPL, HNRNPM, HNRNPU, HNRNPUL1, IGF2BP1, IGF2BP3, ILF3, KHSRP, LARP4, LIN28B, LSM11, MATR3, NCBP2, NKRF, NOL12, NOLC1, PABPN1, PCBP2, POLR2G, PPIG, PRPF4, PRPF8, PTBP1, QKI, RBFOX2, RBM15, RBM22, RBM5, RO60, RPS3, SAFB, SDAD1, SF3A3, SF3B4, SFPQ, SLTM, SMNDC1, SND1, SRSF1, SRSF7, SRSF9, SSB, STAU2, SUB1, SUGP2, SUPV3L1, TAF15, TIA1, TIAL1, TRA2A, U2AF1, U2AF2, UCHL5, UPF1, UTP18, WDR43, XPO5, XRCC6, XRN2, YBX3, ZC3H11A, ZNF800

Column: ACEL-22-e13915-s002.xlsx-enriched_RBPs-spline_model-Set
Caption: enriched by the LncSEA method (p < 0.05) with age (Figure 4b and Appendix **S7**)  Appendix S7  Click here for additional data file
Genes (99): AGGF1, AKAP1, AQR, BCCIP, BCLAF1, BUD13, CDC40, CSTF2, CSTF2T, DDX3X, DDX52, DDX55, DDX59, DDX6, DGCR8, DHX30, DKC1, DROSHA, EFTUD2, EIF3D, EIF3H, FAM120A, FASTKD2, FASTKD4, FKBP4, FTO, FUBP3, FUS, FXR2, G3BP1, GRSF1, GRWD1, GTF2F1, HLTF, HNRNPA1, HNRNPC, HNRNPK, HNRNPL, HNRNPM, HNRNPU, HNRNPUL1, IGF2BP1, IGF2BP3, ILF3, KHSRP, LARP4, LIN28B, LSM11, MATR3, NCBP2, NKRF, NOL12, NOLC1, PABPN1, PCBP2, POLR2G, PPIG, PRPF4, PRPF8, PTBP1, QKI, RBFOX2, RBM15, RBM22, RBM5, RO60, RPS3, SAFB, SDAD1, SF3A3, SF3B4, SFPQ, SLTM, SMNDC1, SND1, SRSF1, SRSF7, SRSF9, SSB, STAU2, SUB1, SUGP2, SUPV3L1, TAF15, TIA1, TIAL1, TRA2A, U2AF1, U2AF2, UCHL5, UPF1, UTP18, WDR43, XPO5, XRCC6, XRN2, YBX3, ZC3H11A, ZNF800

Column: ACEL-22-e13915-s007.xlsx-FOXA_HNF3-SYMBOL
Caption: (Figure 2h), each factor has unique transcriptional targets based on the GSEA method (Appendix **S4**)  Appendix S4  Click here for additional data file
Genes (18): ADGRB3, ANGPTL1, ATP2A2, CCN1, CDH10, CYP26B1, EBF2, FGF9, GATA6, LMO3, MAB21L3, MIDEAS, NMNAT2, PIK3C2A, PLAG1, SGK1, SNX25, XPO4

Column: ACEL-22-e13915-s007.xlsx-FOXJ2-SYMBOL
Caption: (Figure 2h), each factor has unique transcriptional targets based on the GSEA method (Appendix **S4**)  Appendix S4  Click here for additional data file
Genes (27): ADGRB3, ATF7, ATRNL1, B3GLCT, CADM1, CDH10, CDH20, COL10A1, DCHS1, DMC1, ERG, HAS2, HTR1F, IGFBP7, LMO3, MYOCD, NECTIN3, NEO1, NOG, PAFAH1B1, RARB, RORB, SAMTOR, SAR1B, SLC26A7, SLC71A2, ZFHX4

Column: ACEL-22-e13915-s007.xlsx-FOXD3-SYMBOL
Caption: (Figure 2h), each factor has unique transcriptional targets based on the GSEA method (Appendix **S4**)  Appendix S4  Click here for additional data file
Genes (18): ADGRB3, ANGPTL1, ATP2A2, CCN1, CHN2, CYP26B1, FGF9, HAS2, HHEX, KCNA4, LMO3, MYOCD, NEO1, NRXN3, NTN1, PIK3C2A, PLAG1, SGK1

Column: ACEL-22-e13915-s007.xlsx-PAX4-SYMBOL
Caption: (Figure 2h), each factor has unique transcriptional targets based on the GSEA method (Appendix **S4**)  Appendix S4  Click here for additional data file
Genes (15): CDH10, CRISPLD1, EBF2, EN1, ERG, IGF1R, LMO3, NLK, NNAT, PDE1A, PIK3C2A, PLAG1, PPP1R10, SOCS1, ZNF521

Column: ACEL-22-e13915-s007.xlsx-MSX-1-SYMBOL
Caption: (Figure 2h), each factor has unique transcriptional targets based on the GSEA method (Appendix **S4**)  Appendix S4  Click here for additional data file
Genes (19): BCAR3, CCDC3, CCKAR, CDC14A, CDH5, COL27A1, COL6A3, EBF2, ELL2, EN1, EYA1, INHBA, LPXN, MSX1, NDP, NOG, POFUT4, RARB, TMEM126B

Column: ACEL-22-e13915-s007.xlsx-HNF6-SYMBOL
Caption: (Figure 2h), each factor has unique transcriptional targets based on the GSEA method (Appendix **S4**)  Appendix S4  Click here for additional data file
Genes (27): ADGRB3, ANKRD1, ASTE1, BBOF1, BHLHE41, CACNA2D3, CADM1, CDH10, CHN2, CNTN4, EBF2, ESM1, ETV4, IGF2BP1, LRMDA, LRRN3, MN1, NPR3, PAX9, PDZK1, PLAG1, RARB, SAMTOR, SLC6A9, SST, TPP1, XPR1

Column: ACEL-22-e13915-s007.xlsx-PIT1-SYMBOL
Caption: (Figure 2h), each factor has unique transcriptional targets based on the GSEA method (Appendix **S4**)  Appendix S4  Click here for additional data file
Genes (29): BAZ1A, C1QTNF6, CADM1, CCDC8, CHN2, DCHS1, ERG, EYA1, FGF9, ID3, INHBA, MID1, MRPS23, MUSK, NLK, NOG, NPR3, OPCML, PLAG1, PPP1R10, PSMD1, RELCH, SCN3A, TENM1, TMTC1, TPM1, VAMP3, ZDHHC23, ZNF521

Column: ACEL-22-e13915-s007.xlsx-HNF-1α_HNF1-SYMBOL
Caption: (Figure 2h), each factor has unique transcriptional targets based on the GSEA method (Appendix **S4**)  Appendix S4  Click here for additional data file
Genes (19): AFP, CTTNBP2NL, CYP2E1, ERG, ESD, GAS2, MAP2K5, MTTP, NOG, NRXN3, PLAG1, RARB, RORB, SFRP4, SLC4A4, SPATA18, TENM1, TMEM87A, TULP4

Column: ACEL-22-e13915-s007.xlsx-PBX1-SYMBOL
Caption: (Figure 2h), each factor has unique transcriptional targets based on the GSEA method (Appendix **S4**)  Appendix S4  Click here for additional data file
Genes (21): ACYP2, CACNA2D3, CD226, DAB1, EBF2, EMCN, ERG, GPC4, IRAG1, LRMDA, MAP2K5, MOSPD2, NDP, NLK, POFUT4, PPP1R10, RARB, SLC6A9, TCF7, TIMM10B, VPS37A

Column: ACEL-22-e13915-s007.xlsx-TGIF-SYMBOL
Caption: (Figure 2h), each factor has unique transcriptional targets based on the GSEA method (Appendix **S4**)  Appendix S4  Click here for additional data file
Genes (26): ADGRB3, ANKRD13A, CDH10, DES, DMC1, DNAJB5, EN1, EYA1, EYA2, FERRY3, GPC4, HIF1A, IRS1, MAP2K5, NLK, NMNAT2, NRGN, OBSCN, PCDHAC2, RAB1A, SERPINI1, SESN1, TGIF1, TGIF2, TLK2, TNFRSF19

Column: ACEL-22-e13915-s007.xlsx-IRF1-SYMBOL
Caption: (Figure 2h), each factor has unique transcriptional targets based on the GSEA method (Appendix **S4**)  Appendix S4  Click here for additional data file
Genes (26): AMER1, BMP4, CUL2, DNASE1L3, EN1, GATA6, HDAC4, LMO3, NOG, NPR3, NR3C2, PRKD3, PTPRR, RELCH, RIGI, RIMS2, RORB, SALL2, SH3BGRL, SORBS1, STX11, TLK2, USP18, VAMP3, XAF1, XPO4

Column: ACEL-22-e13915-s007.xlsx-HSF1-SYMBOL
Caption: (Figure 2h), each factor has unique transcriptional targets based on the GSEA method (Appendix **S4**)  Appendix S4  Click here for additional data file
Genes (38): ARHGAP21, ATG4A, BAZ1A, CASQ2, CDH10, CISH, COL6A3, CRYAB, CUL2, DNAJB5, EPG5, EVA1C, FGF9, HDAC4, HSPB8, HSPE1, JAML, LHFPL2, MYOCD, NETO2, NNAT, NRXN3, PAK3, PLXDC2, POPDC3, PPID, PTGIS, RAB6B, RALGDS, RBPMS, RIMS2, RORB, RTN1, SOCS2, STX12, TAB2, TRPC6, VASH1

Column: ACEL-22-e13915-s007.xlsx-HOXA-SYMBOL
Caption: (Figure 2h), each factor has unique transcriptional targets based on the GSEA method (Appendix **S4**)  Appendix S4  Click here for additional data file
Genes (25): ANKRD1, APOE, BMP4, CADM1, CDC14A, CHMP1B, CNN3, COL10A1, DES, EMCN, ERG, HDAC4, HOXC5, HOXD4, KCNJ8, KRT34, LMO3, MYH2, NEO1, PAK3, PIM1, RELCH, RFX5, SLC26A7, ZFP36L2

Column: ACEL-22-e13915-s007.xlsx-FOXJ1_HFH4-SYMBOL
Caption: (Figure 2h), each factor has unique transcriptional targets based on the GSEA method (Appendix **S4**)  Appendix S4  Click here for additional data file
Genes (24): ADGRB3, ANGPTL1, ATP2A2, CADM1, CHN2, COL10A1, CYP26B1, EBF2, EN1, HOXD4, JUP, LMO3, MYO1E, MYOCD, NEO1, NTN1, PIK3C2A, PLAG1, PPFIA2, SGK1, SPATA18, TGIF1, TSPYL2, XPO4
